Gene lists read by software from the paper's tables and supplementary files (Rummagene). Names were converted to human gene symbols, whatever the organism studied; row order is not kept.

Genes (18): ATP7A, ATP7B, CDKN2A, DBT, DLAT, DLD, DLST, FDX1, GCSH, GLS, LIAS, LIPT1, LIPT2, MTF1, NLRP3, PDHA1, PDHB, SLC31A1
Column: 12864_2023_9491_MOESM1_ESM.xls-Sheet1-NFE2L2
Caption: regulators in ATB, we used the training dataset to compare the expression patterns of **1**  Additional file 1

Paper: PMC10314436
